Gene lists read by software from the paper's tables and supplementary files (Rummagene). Names were converted to human gene symbols, whatever the organism studied; row order is not kept.

Genes (2084): SMPD1 ACY1 VARS1 HSP90AA1 FKBP9 ATP6V0D1 ZPR1 GGPS1 PCNA POLDIP2 MRI1 NARS1 EZR LRRC20 TCP1 ATP1B3 TKFC COPG1 ANXA7 DDC GPKOW DCPH1 GPI TOR1AIP2 PDE6D CELSR2 PRSS3 SEC24C ANP32A POFUT4 TOM1 KHDRBS1 C2orf76 FUBP3 PDLIM5 SEC24D SLC25A24 GARS1 ITCH NCR3LG1 KAT7 ADH5 NONO TOR1B CLIP1 LAGE3 SERPINH1 HRNR YY1 AIP SEC16A RBMX DYNC1LI2 H1-4 STMN1 NAGA HEBP2 MAPK13 ST8SIA4 BTBD17 GBE1 FNBP1L SND1 CD99 GNPDA1 ACOT13 EDIL3 UBLCP1 AMIGO2 MSH2 GAA STRAP NDUFV3 SAP18 NUCLEOLIN VASP TSLIG3A SPON1 RBP4 PRKCSH IDH1 TWF2 PABPC4 G3BP1 GUK1 CCT3 HSPA9 LMNA FLNA EIF4EBP2 MAD2L1 RCN1 DDX6 SCLY NT5C SERPINB9 PAWR PRTFDC1 TOP2A TBC1D4 ARL3 EIF2AK2 TMF1 XPO1 RTN1 SLC25A13 CFB PNPO RSF1 COL3A1 CCDC124 HIRIP3 SNRPA LHPP TXNDC15 DTD1 SPTAN1 AZGP1 TGM3 NUDCD1 LPP TJP1 GDI2 ROBO1 BAG3 TXNDC16 BCLAF1 TMOD3 ELAVL1 ADPRS NECTIN1 CTSB CDKN2C PEPD SUB1 DCHS1 NIBAN2 ATP5F1B SAFB2 DLG1 TENM3 NUDT9 RPL7 AMPD2 AAMP ACYP2 AP1G1 PCSK9 MRPL12 HNRNPUL2 PTK7 ENPP4 SAFB TRMT112 WARS1 SYPL1 GRPEL1 SRRM2 GSTO1 RMDN3 PDCD6IP TRIM25 PRPS2 MAP1A HIBADH OGFR MEPCE ZNF326 CTBS ARPIN IQGAP2 PEBP1 PEF1 VPS36 PSAP BANF1 PDXP RRBP1 COTL1 GLUL FCGRT SMOC1 BKGD RTRAF NUCKS1 AHSA1 CRIP2 UNG FGD4 GCHFR CCDC25 MDH2 DPP4 THRAP3 CAVIN1 USP39 KARS1 TXNL1 NEK9 DCD HSD17B8 ECHDC1 OSBPL8 ACLY FASN B4GAT1 PABIR1 SPRYD4 PDLIM1 DUT VASN TKT APLP1 RPLP2 RNMT BOLA2 RPLP0 DCUN1D1 SEC13 CAPNS1 TPM1 SHTN1 EEF1D TXN2 MAPK12 DAG1 VTA1 SNX27 USH1C PYM1 RPIA PPP1R7 ENPP2 RRM2 MYOF SEMA6A DNAJC9 SRSF11 LOXL2 H1-10 WDR13 RPS19 COPB2 FN1 EIF4G1 HSPA4 DARS1 SF3B2 UFD1 TARS1 DNMT1 DYNLRB1 TXNRD1 FAH GSN INPP1 MIA3 GOSR2 PRXL2A NCOA5 PTBP1 MCRIP1 MON2 GSTT1 LSM4 PTPA ACBD3 PPP1CA GMPR2 ARPC3 PRMT6 PSMD3 HMBS MCM2 RNF13 NUDT5 ATP6AP1 PIR ARHGAP1 CLN5 PDIA6 POMGNT1 CALD1 M6PR SLC12A5 GLUD1 MDP1 CLNS1A EIF1 TIMM50 PET117 CAST RAB3B THUMPD1 TUBA1C ANXA5 ISYNA1 GLS TPI1 NUP62 CD44 MGAT2 LAMB1 STX12 CTNNBL1 ANXA1 CPSF1 ADK POLR2M BAG4 HMGCL NHLRC2 MVK ACE HEBP1 GSKIP IMPDH2 FN3K CASP3 RNPEP ARHGEF16 CORO1C WDR12 ZC3H4 VPS28 H6PD SGCE LRRFIP2 PCMT1 RBM26 FABP5 LSR RCN3 COPE AP1B1 CREG1 QSOX2 ROCK2 APOC3 MYCBP PGRMC1 CD46 DYNC1I2 MGST3 PNP TPK1 CALB2 ATXN2 UPF3B DSG2 SNX9 S100A11 UBE2T UQCRC1 LNPEP EIF1AD CRYM GAN CNTN4 SEPTIN11 ATXN2L YWHAQ PDRG1 AAR2 LRRFIP1 IGFBP7 NPEPPS MGAT5 OAT ACP1 PCSK1N HGD SEC23B PPP4R2 CFL1 SPINDOC ULBP2 SUPT16H LANCL1 GAREM1 CD63 SRRT GRHPR ABCF1 CDC37 TIPRL HIBCH SERPINA10 CPPED1 CDKN2A COPG2 SCRN3 PTGR2 EIF2S2 EIF2A ARFGAP3 ABHD10 NAA15 IQGAP1 SF3B3 NDUFV2 MVD HPSE PGRMC2 SERPINB1 PREP CDC42EP4 NUDT2 NOSIP PPP4R1 SRI PPM1B OXCT1 TCOF1 NDUFAF2 DTYMK MYH14 SHPK ARCN1 NAE1 SGTA QDPR SUOX G3BP2 GLB1 DDB2 EFHD2 CLIP2 SNX5 GALK2 ANXA2 PSMB2 CDC26 CRMP1 ALDOC SMAP2 LRRC59 DECR1 PPM1E PFKFB2 CHID1 ADAM9 CCAR1 KGD4 VAPB GATD1 RPAP3 NECTIN3 RIF1 CEP170 ADAM17 CPD SEMA3A TOR1AIP1 COL6A1 NFU1 ALDH16A1 FARSA LZIC SYTL1 ASB9 EIF6 SDCBP BPNT2 MANF SMPDL3A TOM1L1 POLA1 UGDH ST6GALNAC5 CLINT1 CYB5A PFN1 F11R THOP1 NUP93 DCTN3 LTA4H ZC3HAV1 TMX1 CFI POMC HYOU1 FTL NDUFA8 APEH ENOPH1 AK2 UFC1 MAN1A2 PLXNB2 ERO1A SMPDL3B NUFIP2 TPPP3 SLC3A2 PPM1G SCG2 RPS21 NMT1 EFNB3 RP2 GOSR1 ATOX1 ENO1 CNPY2 CALR CNDP2 ALAD BAG5 SRP14 NEMF PLP2 RPL26L1 B3GNT5 POGLUT3 SMARCA2 ARFGAP2 ISOC2 CDC5L PDE12 VN1R5 BSG CC2D1A TAF15 PDS5A MAP2 EIF3B EMC10 ANXA6 ASAH1 C4A CDH4 EIF4EBP1 PSMD4 AKR1C3 SCAF11 RPN1 SERPINE2 METTL26 COPS4 GIGYF2 SH3GLB2 NSDHL PRDX2 UGP2 GTF3C3 TCEAL3 CTSA NFASC NUP58 OPTN CASTOR2 CIAO1 RBBP9 GPATCH8 CDH12 MACROH2A2 SUPT5H SQSTM1 PKM FERMT2 DXO NRP1 ZNF638 CHMP4A PRKAR2A SCIN DDB1 SMARCAD1 MMAB ARPC1B SLK EIF2B2 KTN1 PLCG1 TTC38 SNX2 ATP1B1 PACSIN2 PFAS LAMTOR1 IMMT CBR4 CX3CL1 PGK2 KPNA3 ENAH TP53I3 PDXDC1 MTX2 ASS1 GOT2 FLVCR1 PRNP LARS1 TRIP10 KRT5 GLOD4 DNAJC1 HEXIM1 DSC2 PTRHD1 LMAN1 LSM1 HGS SEZ6L HDHD2 PROCR RAE1 ATP5F1C C5 PRKAB1 HDDC3 ATP5ME EPS15L1 PLXDC2 SERPINF2 TALDO1 RNASEH2B BID EIF3A KCTD12 OSBP VDAC2 LRPAP1 DNAAF10 GSS HDGFL3 PCYT2 VWA5A FTO SPAG7 PSMB6 KRT2 EIF3G AGL HNRNPU ATG16L1 SRSF6 MECP2 MAN2B2 AKR1C4 LZTFL1 ENO3 KRT9 LOXL3 GAP43 HSD17B4 APPL2 TXN ECHS1 COX5A BRCC3 SNX12 ANKS4B AKT1S1 PLD3 CLSTN2 NPTN PCDH1 SUCLA2 MGAT3 GGCT PTGES2 EMD PSME1 UBA1 TGOLN2 HMGB3 PITPNB MTHFD1 BPHL ST13 RPA1 TSR2 SMARCC2 MYO1C NME1 PFKL CTNNA1 PSMA4 PRRC2A KIF5B ADAMTS2 TMEM132D ZCCHC8 TPP2 PGP MAN2B1 YIPF3 IFT25 ACO2 S100A9 XIAP CFL2 TSNAX PPP1R2 WDFY1 SCAF4 PSMA3 ATP2A2 CRK OR5H15 CAT VAMP7 CPE SCRIB NME2 UBQLN1 S100A6 UBA6 EIF2B1 PARP1 RMDN1 SHROOM2 BLOC1S6 TXNDC5 AK3 ZC3H18 HEPACAM2 HYI PSMA7 SDF4 PPAT COL1A1 TPP1 THBS1 CRYZL1 ACTBL2 ARG2 PSMD1 TRIM24 RBM12B APPL1 ATP6V1E1 HNRNPAB CLYBL GALM LIG1 NRDC QPCT ACAA2 CLU RNASEH2C PHLDB2 MTREX UBA3 EMC1 LGALS3BP NQO2 PRCP PDAP1 SAR1A ADAM10 VTN HS6ST3 ABHD14A USO1 YLPM1 PPP1R10 PLEKHA6 ENO2 IPO5 RNASET2 CCT4 UTRN STAMBP ATP5F1A PLCG2 UBE2V2 VRK1 KRT6A ZNF622 DNASE2 RAB3GAP1 KYAT3 HP SON LAMP1 HDLBP DNAJB11 ADI1 ARHGDIA DPYSL5 PAICS SMARCC1 EXOSC9 NENF RPA2 TPRKB LAMTOR3 HTATSF1 MAGOHB POLR2C AP3B1 NUDT15 HMOX2 AKR7A2 LIMA1 RANBP2 CAP1 GCA CD2AP CYCS CPA1 GOT1 ADAMTS5 BAX MAP7D2 MDC1 ALDH2 RPL18 DCTN2 TCN2 MAPK1 WDR77 ARPC2 NIT1 SDF2 PVR ROR2 PRKACA GCNT1 ERLEC1 FXR2 A1CF COPA CANT1 LRBA RBMXL1 FLYWCH2 ORC2 PDS5B HNRNPC EIF3J PSMB1 NAP1L4 VCAN PHGDH GTF2A2 NANS OGFOD1 CAMSAP3 USP5 EEA1 RPN2 TMEM132A PATJ JPT2 MATR3 RAMAC NAA10 GDAP1L1 GPX4 DNAJC17 RPL6 DNAJC10 DNAJB9 AP3D1 C5orf22 SORBS2 PIP RBM12 CSTA ACO1 FDPS HAGH USP14 ATAD3A TBCE ATP6V1C1 CMBL CCS PSMD6 MOSPD2 FUBP1 CD99L2 CXCL12 FKBP1A VWA1 EXT2 EIF3C SEMA4B CCAR2 DDOST CAPG HNRNPF GPC1 APP VAT1 HSDL2 HSPA2 METAP2 EPS15 PSMB8 TMED10 FEN1 HIP1R NUDT12 IDI1 MTDH TWF1 ACTN4 PXDN PLA2G15 NEU1 PCDH20 SF3A2 PGM5 MIA2 TXLNA SCG5 IARS1 RAB11FIP1 SAP30BP CACNA2D2 HNRNPM TRNT1 SHMT2 PSMD8 UCHL1 NCSTN CNN2 JPT1 NLN SARNP LMNB2 TNR GFUS ERP29 GOLM1 HBA1 CAMLG MXRA7 P4HB ASL RABEP1 PSMB7 DDX23 SERPINA1 TMED8 CTPS2 CDH17 SF3A1 DENR ACP6 COX4I1 ATP6V1B2 VPS26A NAXE TGM2 MANSC1 GALNS EMILIN3 MME ECHDC3 NAMPT DNAJC8 C5orf24 TIGAR EPCAM YWHAB P3H1 ACTR1B EIF4B VGF PLBD2 DDT MPP1 HS1BP3 TERF2IP NHEJ1 CAND1 PYGB CETN2 TAGLN BOD1L1 CRYZ PLOD2 ATP6V0D2 SSR4 CHMP1B KRT14 CAPN2 NMNAT1 DDX42 DSP PREPL BCAP31 KYAT1 NAP1L1 NUMA1 MYO6 NAGK NRCAM CACYBP CSTF1 NECAP2 NPEPL1 NADSYN1 ELOVL1 ATP5IF1 RPA3 TASOR PLS3 RIDA CSNK2A2 PFDN2 IWS1 TRIM28 NID2 ZNF768 ATP1A1 FDX2 AKAP13 DDX21 PRDX4 DCTN4 MCM4 STIP1 ARPC1A ACYP1 CGN FAM3A COA6 CARHSP1 CYP2R1 RAB1B NOP58 ACTR10 CUL2 CMC2 PRDX1 NELFE YWHAH TXNRD2 PRRC1 RPL13 UBFD1 EEF1B2 FAM120A PFKM PRKDC NID1 NME3 PPL PTPN1 ALDH9A1 XRCC1 RAVER1 ATP6V0C SH3KBP1 CGGBP1 GGACT TFAM BLOC1S5 COX17 MINPP1 EIF2B3 CPQ CHMP2A MCM6 XPNPEP1 PHAX PMM2 GLO1 SYP LSS CNP CWF19L1 HSPE1 C15orf40 DYNC1H1 TF CWC27 PSMD10 TLN1 CASP14 SEPTIN2 MAP4 BAG1 WDHD1 ALYREF LMO7 PUDP RCC2 NUDC PANK4 ASDURF PGM3 CNTN1 TAGLN2 ATP6V1G1 LNPK DCTPP1 KHSRP DDR1 LONP1 B3GAT3 GNPDA2 PON3 MRE11 TATDN1 GANAB RWDD1 SEC23A CKB SRP72 IARS2 GNAS FHIT CRYGD NEO1 UQCC6 BPNT1 SUCLG1 SMARCE1 HAT1 NIF3L1 MMRN1 HADH LDLR HNRNPR DPP7 RPL9 TSN S100A8 HINT2 ISOC1 KRT6B COL22A1 NUDT1 PFDN4 RPS3 SCP2 G6PD CPNE1 RABL6 RIMBP2 NSF VCL DIABLO CHKB SPPL2A DLD SVIP FH SERPINI1 MTHFD2 RPL14 GON7 ELOA B4GALT4 ADSL SUMF2 FAM169A GCLM EIF5B MEST UROD DSTN PGM1 PLIN3 PLS1 PAPSS2 YIPF5 MIEN1 NT5DC1 TBC1D10B ADNP PPIA CYB5B LSAMP UBA2 TFRC REG4 PSMF1 WBP2 MDH1 LAMP2 PDCD6 LMNB1 SYAP1 VAPA GSTM2 YARS1 PAM COL5A1 CCT8 GIPC2 DCPS TBCA ECH1 MCFD2 CD81 MFGE8 SEC31A BCAT2 SELENOP CASK TAB1 DBN1 EPRS1 SAE1 MYH10 RAB5C ENSA VPS45 TPR NT5DC3 RFC1 GSTA4 SMS TPM4 SPCS1 COX7A2 ARPC5L ALDH1A1 MARS1 PPP1R14B PDHB PCNP MCCC2 NOL4 HK1 ME2 CTBP1 CDKN2AIP RABEP2 ERO1B GINS2 PDCL3 SRRM1 MACROH2A1 RPL21 ANXA10 PLEC LTF GC EEF2 ARFIP1 HMGB2 RTCA MTAP SSB ASNS A2M HNRNPUL1 IGFBP3 NPTXR UBXN7 RPS3A GALNT16 MAP1B CKAP5 PNN IGBP1 CHGA LDHB NCAM1 ADISSP OXSM TXNDC12 ARL2BP CAPZA1 RABGGTA WAPL STK24 AASDHPPT CMC1 RANBP3 HSP90AB1 MIF CCT5 GMFB AGRN ATP5PB MPHOSPH8 GPALPP1 CHD4 TPD52L2 KRT19 APOA2 ATP6V1H HTRA2 KLC2 EPHX1 MELTF B4GALT1 XRCC5 CTPS1 XRCC6 WASF2 MYDGF BLMH ASPH SFPQ EPB41L3 B3GNT2 MAP1S ME1 GLRX USP15 SYNE1 SERPINA3 ATP5PF SPAG9 CTSL NUDT16L1 CIAPIN1 NIPSNAP3A FTH1 CRTAP HNRNPH3 HADHA DPYSL2 UBL4A PROS1 CLSTN1 TRIP4 GCLC GGH ACAA1 PBDC1 SOD1 ITPA EIF3H MAPK3 CHST14 STON2 TSLIG2 PLCB4 TSPAN9 P4HA2 PSMA1 DCP1A ACAT1 GRWD1 SART3 HSP90B1 NOP2 CEACAM1 COX5B ATP5F1D CACNA2D1 OCIAD1 SIL1 NSFL1C RRP9 IRGQ SORT1 DCXR GRB2 MET PDCD10 DDX39A ISY1 CTSD ACAP1 SCPEP1 ALDOA MATN2 TPMT MIX23 SLC25A3 FAHD1 GOLGA3 HEXA PAPOLA COCH GINS3 MAP7D1 MACF1 RTN4 LDAH GFER TMSB4X EIF2S3 LASP1 MANEAL SEC23IP GNAI2 EML2 CHORDC1 CMPK1 DEK NUCB1 GDI1 ARHGEF7 PDIA4 PPP1R8 NAGLU AMACR CCT2 RSU1 ADSS2 APOA1 GUSB TXNDC17 DDX1 PTPRZ1 AGA PPM1F SLC38A10 CDH16 LSM7 S100A7 PDIA3 UFL1 HSPA8 EEF1G SART1 TSG101 PPIC HSPA5 APLP2 SDHA PABPC1 LAMC1 DPYSL3 COPB1 SPINT1 BIRC6 PALS1 DBR1 RPL29 NFXL1 WDR48 PALM2AKAP2 PURB SHMT1 EIF3L MOV10 AP2A2 SEPTIN8 SERPING1 GOLGB1 ACTN1 C3 HDGF FKBP10 P4HA1 NASP GCH1 CDV3 CHGB GSR H1-5 CUL4B JSRP1 ANG IMPA1 CS TGFBR3 NUP214 CLIC1 SEPHS1 NPLOC4 WDR89 IGSF8 PRPF4 NUP50 PAK1 CKAP4 ATP6AP2 OR5AC2 PTGR1 HAAO LRP11 ACOT1 PPP6R3 ITGA1 NUCB2 CLSTN3 DYNC1LI1 NAPA SIRT6 HDHD3 SWAP70 DBI PPA2 TPT1 RANGAP1 COL11A1 COMMD10 RNF214 DHX9 SCRN1 HSBP1 SERBP1 POLA2 SCARB2 PPCS GPN1 UNC13B CHCHD3 HPX HMGN5 HBS1L GM2A IGFBPL1 DGCR2 FKBP3 TTLL12 PFN2 YWHAZ AGFG1 AIMP1 CSTF2 MMP2 RPL27A PGM2 AKR1B1 WDR1 TRIR LDHA KRT10 GSTM1 CNPY3 TSLIG1 TFG ARFGEF2 ZC3HAV1L GCC2 SNAP29 PTMA PCM1 CAPN1 EPHX2 UHRF1 SH3BGRL2 TTR NSD2 LGMN DPP3 ITSN1 ABHD12 ESD ITGB1 STAM TTC1 AARS1 PPA1 H3-7 AIMP2 SERPINB6 KNG1 CLCC1 PSMB4 QARS1 RACGAP1 PITHD1 IAH1 TRAPPC3 IGFBP2 NHERF1 ST3GAL6 RCC1 HSPA4L PSMD2 ROBO2 TNPO3 TGFB1 PDCD5 EEF1E1 PAIP1 ACOT7 MYL6B SNAP23 PCBD2 HCFC1 MSN NDUFA9 B2M MYEF2 CARD8 GLTP PPP1R12A KIF21A ABRACL PPIE AHCY AP2A1 DFFA PLOD1 RAD1 PPCDC KRT18 GLRX3 PPIB PCSK2 BCL2L13 PRPSAP2 CUL3 COL6A2 C1orf116 SCAMP3 POLR2E LEMD2 RCN2 COMMD9 UQCC3 LGALS1 DCBLD1 FKBP7 SBSN PHPT1 ITGAV PHF3 GALT ALDH7A1 SLC35A4 HNRNPA0 CPOX CMAS CANX ATP6V1D S100A4 MPI TSLIG3B SFXN1 OLA1 IRF2BP2 ATP6V1F SYMPK SLTM POFUT1 TMED7 MANBA GALNT2 BLVRA EPDR1 GRIPAP1 MOCS2 SRP9 NUDT19 ZFR XTBD1 TBCB CRKL RTF2 SGSH PTPRF CBR1 MEAK7 SNX24 MAPRE1 SNCA ANXA4 RAD23A PSAT1 AFDN SPTBN1 MTPN PLPBP EIF3M SORD PRDX3 LYPLA1 PRDX5 MFAP4 MESD HNRNPL ACAT2 LRRC47 ECE1 GRN ATP6V1A HP1BP3 CZIB CD14 AAGAB SEC24A BCAP29 FXN SLC25A6 MAT2B COLGALT1 EGFL7 DCK SEZ6 ERC1 COL1A2 CADPS GTF2I PPP5C TP53BP1 PARK7 PDE5A CYP20A1 FGFR4 DHX16 EPM2AIP1 PTK2 GBA1 IAPP MAN2A1 HNRNPD CST3 SERPINA6 EXOSC2 RAP1GAP2 PAAF1 IDH2 BLVRB ARRDC1 PRUNE2 ACTR3 QSOX1 APEX1 XXYLT1 GFPT2 SPTBN2 SOD2 FBP2 ERP44 FLNB KDELR3 C1QBP VIM PAK2 HMGCS1 FLG NPDC1 BAG2 PTPRU CIRBP UPF1 SPR GAPDH FN3KRP CTTN PPID CARS1 STX7 RBBP6 TOMM20 CDK5RAP3 PCSK1 PSMD12 ARPC5 NAA25 PSMA2 NUDT21 EPB41 STC2 ARSA CYB5R3 MYH9 NAXD VPS35 FLRT3 ACP2 ZYX MAP7 DBNL EBP IGFBP5 SSBP1 CHM CSE1L STRN3 NUDT14 PCBD1 PUF60 PITPNA BTD B3GALNT1 UBQLN4 STARD10 GPRIN1 OS9 AIFM1 MYG1 RIPK1 HADHB PSMD13 RPL3 RANBP6 BROX GOLM2 PGLS NELL2 CA8 CAPZA2 ABHD11 DCTD MGME1 PSME2 ADAR MARCKS IDS PAFAH1B1 PAFAH1B3 MAN1A1 RANBP1 SIAE AK1 EXOSC10 FAM3B XRN2 GSTZ1 LARP1 SDK1 RALY TBL1XR1 MAN1B1 NDST1 HIF1AN LMAN2 GYG1 YKT6 GLTPD2 FLII PGK1 TBCC COPS9 OTUB1 AKR1C2 RBKS DAP UBE2S DDRGK1 HSPH1 ABHD14B CLTC LAP3 RNH1 UGGT1 CTSH ST6GAL1 ATP6V0A1 TJP2 IPO9 HSPB1 ERAP1 COPS8 GNPTG ITIH4 TRIP11 PRSS23 FKBP4 AKR1A1 PFDN5 IGF2 EML4 PDXK INS NXF1 LACTB2 AHNAK GSTM3 ANP32B HPRT1 LRP1 DPCD PSMB5 C2 GORASP2 ALCAM LAMA5 ESYT1 RBM3 MCM5 FAM3C DUSP3 USP11 CISD1 GPS1 DKC1 ASAP1 SH3GL1 MAPDA POR LGALS3 VPS4B DCTN1 CNOT3 MAPK1IP1L UCHL3 ACIN1 KHK FAF1 FUCA1 RPLP1 VAC14 CUX1 GFPT1 APMAP HACD3 ILF3 SCRN2 PRRC2C CORO1B RARS1 HPCAL1 NPC2 TPD52 SDF2L1 SIRT2 HSPD1 PTPRN F10 EIF4G3 HSPA13 TOLLIP TCEA1 HEXB PITRM1 DLST PPIF ERMN OGDH ITM2B GMPS ROCK1 PDZD11 SBDS EHD2 LIPA NUDT16 GINS4 TRMT6 CALU PLCXD3 PLOD3 RBP1 DERA VWA5B2 PRPF19 GPD1 MORF4L2 PSMD9 THOC2 TOMM70 VIL1 SEPTIN9 ASRGL1 CCT6A BIN1 DLGAP4 C1GALT1C1 RTN4R PHACTR2 TOP1 MAN1C1 PRPF3 DNPH1 NNMT NDRG3 ATIC GGA1 PSMD5 CKMT1A EXOSC7 STAU1 TMOD2 CUTA LIPG CSTB MCM7 TES SEMA5A PTS GNAO1 GNA11 UBR4 NT5DC2 DDAH1 CHCHD4 RUVBL2 LAMTOR5 PCYOX1 IRF2BP1 MBNL1 NISCH DTD2 LXN MAVS PRDX6 FRAS1 HARS1 RARRES1 PA2G4 HMGN1 PSMG3 RO60 PTPRN2 FARSB NIT2 PDIA5 NUP54 AKAP8L CDH1 EXTL2 RPRD2 TMPO RAB11FIP5 HDGFL2 PARP2 PIN4 ATP2B4 CFDP1 RAD23B GEMIN6 CAPRIN1 SRSF9 KRT8 UBQLN2 ATG7 PTPRS SPEN DNPEP LRPPRC ARSB FUCA2 FLNC DIDO1 ITFG1 GART TRAP1 CCT7 CCDC86 IST1 RPE UBXN4 HSPG2 MCM3 LAMB2 ABAT ARID1A CPA4 ECI1 SCG3 HSD17B10 CPB2 DSN1 SCGN EXOSC5 CBX5 TNFRSF21 EIF5 TST CHMP4B HINT1 CDH2 MPST TUFM OTUD6B APIP BAIAP2L1 PSPH GAK PIN1 SCAF8 MCMBP IGF2R NHLRC3 FNTA PODXL2 GNS GCFC2 SYNJ2BP PAXX GCSH KRT1 STXBP3 WFS1 PLRG1 UBE2V1 FBP1 SARS1 PPT1 PGD SOWAHC ENPP1 MMUT PDZK1 AP1M2 NPTX2 CTH SUGT1 QNG1
Column: mmc5.xlsx-norm_log2_imp_siRNA-PG_Genes; mmc5.xlsx-siPCSK9_vs_siCtrl-PG_Genes
Caption: PXD027920_DIA_secretome_timecourse

Paper: PMC9062487 (part 4 of 4)
